Gene lists read by software from the paper's tables and supplementary files (Rummagene). Names were converted to human gene symbols, whatever the organism studied; row order is not kept.

Genes (8): C12orf57, C2, C3, C4A, C5, C6, C7, C9
Column: main.nxml--Unnamed_0
Caption: after the fuzzy pairwise comparison matrix of ten criteria, as shown in Table 3, **Table 4**  Numerical value of pairwise matrix of criteriaC1C2C3C4C5C6C7C8C9C10

Paper: PMC8286550
